Paper: PMC7137242
Source: Rummagene, which extracts columns of genes from supplementary tables. Genes are given as human symbols even where the study used another organism, and not in the table's order.

Column: 12885_2020_Article_6788.nxml--Genes
Caption: Twenty-three focal gains (≤3 genes) were observed (Table **1**)  Focal gains identified by GISTIC 2.0 analysis (regions with ≤3 genes). Regions are ordered by chromosomePLA2G4ASGIP1VSNL1, SMC6SCN2A, SCN3A, SLC38A11TPRG1AFM, RASSF6SKP2, C5orf33, RANBP3LDSP, C6orf151EGFRERLIN2, ZNF703CSMD1SNTB1MYCACO1CREM, CUL2, PARD3CTTN, PPFIA1, SHANK2FAM19A2KLF12KCNH5C15orf2[UQCRFS1]JAG1, C20orf94DOK5
Genes (13): ACO1, SGIP1, TAFA2, EGFR, TPRG1, NPAP1, DOK5, SNTB1, PLA2G4A, CSMD1, MYC, KCNH5, KLF12
